Paper: PMC7616532 (part 2 of 4)
Gene lists read by software from the paper's tables and supplementary files (Rummagene). Names were converted to human gene symbols, whatever the organism studied; row order is not kept.

Column: EMS197952-supplement-Supplementary_Table_5.xlsx-Cluster5-Unnamed_10
Genes (386): ABCB5, ABHD12, ABI3, ACACA, ACLY, ACTB, ADAM15, ADAP1, ADD3, ADGRE1, ADIPOR2, ADSS1, ALCAM, ALDH2, ALDH3B1, ALOX15, ALOX5, ALOX5AP, ANXA3, APLP2, APOBEC1, APOE, APP, ARRB2, ASAH1, ATP1A3, ATP5IF1, ATP6AP1, ATP6V0B, ATP6V1A, BAIAP2, BANK1, BCAM, BLVRB, BRI3, BSG, BST1, BTK, C1QA, C1QB, C1QC, C3AR1, C4B, CALD1, CALM1, CALML4, CALR, CAMK1, CAMKK2, CANX, CAPG, CARD19, CBFA2T3, CCDC50, CCL24, CCND1, CCR1, CD14, CD180, CD24, CD300A, CD300LD, CD302, CD36, CD37, CD38, CD5L, CD68, CD74, CD79A, CD79B, CD81, CD9, CEBPA, CEBPB, CFH, CFP, CGNL1, CKB, CLEC4D, CLTA, CLTC, CMKLR1, CMTM7, CNIH4, COMT, COTL1, CPQ, CREG1, CRIP1, CRLF2, CRYL1, CSF1R, CSF2RA, CSF2RB, CST3, CTSA, CTSB, CTSC, CTSD, CTSH, CTSL, CTSS, CTSZ, CYBA, CYBB, CYFIP1, DAB2, DAPK1, DAPP1, DBI, DDOST, DEGS1, DERL1, DHRS3, DHRS7, DPEP2, DSTN, DUSP1, DUSP3, ECM1, EDNRB, EFNB2, EHD1, EMILIN2, ENGASE, ERGIC3, ERP29, ESD, EVI5, F10, F5, FABP4, FABP7, FAM111A, FAM43A, FCER1G, FCGR2B, FCGRT, FERMT3, FES, FGD4, FGFR1, FKBP2, FLNB, FN1, FNDC3B, FRY, FTH1, FTL, GAPDH, GARNL3, GATA6, GBE1, GBP3, GDA, GGH, GLUL, GNAQ, GNGT2, GPX1, GPX4, GRN, GSR, GUCA1A, GUSB, H3-3A, HACD4, HCK, HEXA, HEXB, HGSNAT, HIP1, HMOX1, HMOX2, HSP90B1, HSPA5, ICAM2, IDH1, IFI30, IFITM2, IFITM3, IGSF6, IRF2, IRF5, IRF8, ITGA6, ITGAM, ITGB2, ITM2B, ITSN1, KCTD12, KHK, KLF9, LAMP1, LAMP2, LAMTOR4, LAPTM4A, LAPTM5, LAT2, LGALS3, LGALS3BP, LGMN, LITAF, LMAN1, LMO2, LPL, LRG1, LRP1, LTBP1, LTC4S, LY6D, LY86, LYL1, LYN, MAFB, MAN2A1, MAN2B1, MARCO, MBNL2, MCEMP1, MCUB, MEF2A, MEF2C, MERTK, METRNL, MGST1, MLXIPL, MPEG1, MPP1, MSR1, MSRB1, MTUS1, MYADM, MYO16, MYOF, NAPSA, NAV1, NCF1, NCF2, NDUFB9, NENF, NFAM1, NFIC, NFIX, NINJ1, NOTCH2, NUCB1, NUCB2, NUPR1, OSTF1, P4HB, PADI4, PARVB, PDIA3, PDIA4, PDIA6, PF4, PGAM1, PGD, PID1, PILRA, PKIG, PLA2G7, PLAUR, PLD4, PLEK, PLEKHO2, PLIN2, PLOD3, PLTP, PLXDC2, PLXNB2, PMP22, PNP, POLD4, POLR3GL, POU2F2, PPIB, PPP3CA, PRDX4, PRDX5, PRG4, PROS1, PRTN3, PSAP, PSMB2, PTGIS, PTGS1, PTPN6, PTPRE, PTPRJ, PYCARD, PYGL, QKI, RAB11FIP5, RAB32, RALB, RAP1A, RAP1B, RASSF3, RASSF4, RBPMS, REEP3, RGPD5, RGS18, RGS2, RILPL2, RIN2, RNH1, RNPEP, RRAS, RRBP1, S100A1, SCN1B, SCPEP1, SDC3, SDF2L1, SELENOP, SELP, SERP1, SERPINB2, SGK3, SGPL1, SH3BGRL, SH3GLB1, SHTN1, SIRPA, SKAP2, SLC11A1, SLC61A1, SLK, SLPI, SMAGP, SMPDL3A, SNAP23, SNX10, SNX2, SPI1, SPPL2A, SPTBN1, SQOR, SRGN, SSR4, ST3GAL5, STX7, SULT1A1, SYK, SYPL1, TAGLN2, TBXAS1, TCF4, TCN2, TENT5A, TEP1, TGFB2, TGFBI, THBS1, TIMD4, TIMP2, TLN1, TMCC1, TMED10, TMED3, TMEM141, TMEM176A, TMEM176B, TMEM256, TNFAIP2, TNFAIP8, TNFRSF1A, TNFSF12, TXN, TYROBP, UAP1, UBL3, UCP2, UGP2, UNC119, UNC93B1, VKORC1, XBP1, XDH, YBX1, ZEB2, ZNHIT1

Column: EMS197952-supplement-Supplementary_Table_5.xlsx-Cluster6-Unnamed_9
Genes (316): ABCA9, ACER3, ACTB, ACTG1, ACTR3, ADAM10, ADCY7, AGO2, AGPAT4, AHCYL2, AIF1, ALCAM, ALDH1A2, ANXA2, ANXA5, AP1S2, AP2A2, APH1A, ARF5, ARHGAP18, ARHGAP26, ARHGDIA, ARHGEF6, ARL10, ARPC1B, ARPC2, ARPC3, ARPC5, ASAP1, ATOX1, ATP6AP2, ATP6V1B2, ATP6V1G1, AVPI1, AXL, BAK1, BATF3, BORCS6, BRI3BP, CAPN2, CAPZA2, CAPZB, CASP8, CBFA2T3, CBL, CCDC88A, CCR2, CCR5, CD200R1, CD226, CD2AP, CD300LG, CD47, CD48, CD52, CD74, CDC42, CDK2AP2, CELF4, CFL1, CIITA, CKB, CLEC10A, CLEC12A, CLEC7A, CMIP, CNN2, COMMD8, CORO1A, CORO2A, CRIP1, CSF2RA, CTDNEP1, CTDSP2, CTSC, CTSH, CTSS, CTSZ, CYSLTR1, CYTH4, DAGLB, DAPK1, DDTL, DHCR24, DNA2, DNM2, DNMT3A, DOK2, DPY19L1, DPYSL2, DR1, EFHD2, EHD4, ELMO2, EMB, EMP3, EPS8, ERP29, ESYT1, ETV6, EVI2A, EVL, EXT1, F13A1, FCER1G, FEM1C, FES, FGL2, FGR, FLNA, FLVCR1, FNBP1, FOSL2, FRMD8, FUCA2, FXYD5, GLIPR2, GLRX, GLTP, GLUD1, GM2A, GNPDA1, GPX1, GSN, HCLS1, HFE, HIF1A, HLCS, HM13, HMOX1, HNRNPH2, HOPX, HPCAL1, IER5, IFI30, IFITM3, IFNGR1, INPP5D, IQGAP2, IRAK4, IRF4, IRF5, ITPK1, JARID2, JUP, KCNN4, KCTD12, KDM2B, KDM7A, LACTB, LASP1, LBH, LCP1, LEMD2, LGALS3, LIFR, LMO4, LSP1, LSR, LST1, LTB4R, LTBP3, MACROH2A1, MARCKS, MBNL1, MBP, MBTD1, MCTP1, MCUB, ME2, MFHAS1, MPEG1, MRAS, MRC1, NAAA, NADK, NAGA, NAPSA, NECAP2, NFATC2, NIBAN1, NR2F6, NRROS, OLFM1, ORAI1, OTULINL, OXCT1, P2RY6, PACS2, PACSIN2, PDXK, PFN1, PGAM1, PHACTR2, PICALM, PID1, PIKFYVE, PIP4K2A, PITPNA, PLBD1, PLCB1, PLCG2, PLD4, PLEKHO1, PLEKHO2, PLIN3, PLTP, PLXND1, PNP, PPFIA4, PPP1R21, PPP1R9B, PPP2R5C, PRCP, PREX1, PRKCD, PRR5L, PSAP, PSTPIP1, PTAFR, PTMS, PTPN1, PTPRC, PTPRO, QPCT, RAB11FIP1, RAB8B, RAMP1, RANGAP1, RAP2A, RAPH1, RASSF4, RBPJ, REPS1, RGS2, RIN3, RNASE6, RND3, RNF114, RNF141, RNF166, RP2, RYR1, S100A11, S100A4, S100A6, SAMD1, SAMD9L, SAMHD1, SDC1, SDCCAG8, SEMA4A, SEMA4D, SEPTIN9, SH3BGRL3, SHTN1, SIRPA, SKAP2, SLAMF7, SLAMF8, SLAMF9, SLC25A3, SLC25A5, SLC29A3, SLC36A1, SLC45A4, SLCO3A1, SLK, SMDT1, SOCS6, SOWAHC, SPI1, SPN, SRSF9, SSR3, ST8SIA4, STAT1, STAT3, STEAP3, STX7, STXBP6, SVIL, SYNGR2, TACC1, TAP1, TBC1D9, TENT2, THEMIS2, TIAM1, TIFAB, TKT, TMEM176A, TMEM176B, TMEM51, TMSB10, TMSB4X, TNFRSF21, TNIP3, TPM4, TPPP3, TRERF1, TTC7A, TUBA1A, TWF2, UNC119, UNC93B1, UPB1, USF2, USH1C, WDR1, WIPF1, XRN2, ZDHHC9, ZEB2, ZFP36L2, ZYX

Column: EMS197952-supplement-Supplementary_Table_5.xlsx-Cluster6-Unnamed_10
Genes (42): ALDH2, ALOX15, APOE, BST1, C4B, CALD1, CD37, CD5L, CD9, CLEC4D, EDNRB, F5, FABP4, FABP5, FLNB, GARNL3, GATA6, GNGT2, ICAM2, ITGA6, ITSN1, KLF2, LIPE, LTBP1, MGST1, MLXIPL, MSR1, NINJ1, PADI4, PF4, PMP22, PRG4, PTGIS, S1PR1, SELP, SERPINB2, SH3BP5, SLPI, TCN2, TGFB2, THBS1, TIMD4

Column: EMS197952-supplement-Supplementary_Table_5.xlsx-Cluster7-Unnamed_9
Genes (15): ACTB, ALOX15, ALOX5AP, C1QA, C1QC, C4B, FABP4, FTL, ICAM2, ITM2B, NINJ1, PF4, SLPI, TIMP2, TYROBP

Column: EMS197952-supplement-Supplementary_Table_5.xlsx-Cluster7-Unnamed_10
Genes (23): ARHGAP30, ATRX, CORO1A, EIF3A, FOXP1, HNRNPD, ITGA4, JUND, LCP1, MBNL1, MYCBP2, NAP1L1, PRRC2C, PSME1, PTPRC, RASSF4, SON, SRRM1, TMSB10, TPR, YIPF1, YWHAZ, ZFP36L1

Column: EMS197952-supplement-Supplementary_Table_5.xlsx-Cluster8-Proliferating_Cells_-_Likely_Myeloid
Genes (260): AAAS, ABHD10, ANAPC15, ANAPC5, ARHGAP11A, ARHGAP19, ASF1B, ASPM, ATAD2, ATAD5, AURKA, AURKB, BICD2, BIRC5, BORA, BRD8, BRIP1, BUB1, BUB1B, BUB3, CANT1, CBX5, CCDC18, CCDC34, CCNA2, CCNB1, CCNB2, CCNE2, CCNF, CDC20, CDC25B, CDCA2, CDCA3, CDCA5, CDCA8, CDK1, CDK4, CDKN2C, CDKN2D, CDKN3, CDT1, CENPA, CENPC, CENPE, CENPF, CENPH, CENPK, CENPM, CENPP, CENPQ, CENPW, CEP55, CHAF1A, CHEK2, CIT, CKAP2, CKAP2L, CKAP5, CKS1B, CKS2, CLN6, CLSPN, CMC2, CSRP1, CSRP2, CTC1, DBF4, DCK, DCLRE1B, DCTPP1, DHFR, DIAPH3, DLGAP5, DNMT1, DNPH1, DUT, E2F1, E2F8, EBI3, ECT2, ERCC6L, ESCO2, EXOSC9, EZH2, FANCI, FBXO5, FEN1, FIGNL1, FOXM1, FZR1, G2E3, GAS2L3, H1-3, H1-5, H2AC20, H2AC8, H2AX, H2BC11, H3C3, H4C4, H4C8, HAT1, HAUS1, HAUS3, HAUS4, HELLS, HIRIP3, HJURP, HMGB3, HMGN2, HMGN5, HMMR, HNRNPLL, IGFBP4, IMPDH2, INCENP, IPO5, IQGAP3, JPT1, KIF11, KIF14, KIF15, KIF18B, KIF20A, KIF20B, KIF22, KIF23, KIF2A, KIF2C, KIF4A, KIFC1, KMT5A, KNL1, KNSTRN, LARP7, LBR, LIG1, LMF2, LMNB1, LSM2, LSM3, MAD2L1, MAGOHB, MAP3K15, MAZ, MCM10, MCM2, MCM3, MCM4, MCM5, MCM6, MCM7, MELK, METRN, MIS18A, MIS18BP1, MKI67, MNS1, MSH6, MTA1, MTHFD2, NASP, NCAPD3, NCAPG, NCAPG2, NCAPH, NCAPH2, NDC1, NDC80, NDE1, NEIL3, NMRAL1, NRM, NSD2, NT5DC2, NUF2, NUP133, NUP37, NUP43, NUSAP1, NXT1, ORC6, OSER1, PAICS, PARP2, PBK, PCNA, PDIK1L, PIH1D1, PIMREG, PLK1, PLK4, POLA1, POLD3, PPM1D, PRC1, PRIM1, PRR11, PSAT1, RACGAP1, RAD51, RAD51AP1, RAD54L, RAN, RANBP1, RBL1, RDM1, RFC1, RFC2, RFC3, RFC4, RFWD3, RNASEH2A, RNASEH2B, RNF168, RPA1, RPA2, RRM1, RRM2, SAE1, SASS6, SGO1, SHCBP1, SKA1, SLBP, SMC1A, SMC2, SMC5, SNRPD1, SPAG5, SPC24, SPC25, STARD8, STIL, STMN1, SUV39H1, SUZ12, SYCE2, TAF1, TBC1D31, TCEAL9, TCF19, TIPIN, TK1, TOP2A, TOPBP1, TPX2, TRIM28, TRIP13, TTK, TUBG1, TYMS, UBE2C, UBE2T, UGDH, UHRF1, USP1, WDHD1, WDR76, ZWILCH

Column: EMS197952-supplement-Supplementary_Table_5.xlsx-Cluster8-Unnamed_9
Genes (327): AAAS, ABHD10, AK2, ANAPC11, ANAPC15, ANAPC5, ANLN, ANP32B, ANP32E, AP2M1, ARHGAP11A, ARHGAP19, ASF1B, ASPM, ATAD2, ATAD5, AURKA, AURKB, BCLAF1, BICD2, BIRC5, BORA, BRCA1, BRD8, BRIP1, BUB1, BUB1B, BUB3, CANT1, CBX3, CBX5, CCDC124, CCDC18, CCDC34, CCNA2, CCNB1, CCNB2, CCNE2, CCNF, CDC20, CDC25B, CDC27, CDCA2, CDCA3, CDCA5, CDCA8, CDK1, CDK4, CDKN2C, CDKN2D, CDKN3, CDT1, CENPA, CENPC, CENPE, CENPF, CENPH, CENPK, CENPM, CENPP, CENPQ, CENPW, CEP55, CHAF1A, CHEK2, CISD1, CIT, CKAP2, CKAP2L, CKAP5, CKS1B, CKS2, CLN6, CLSPN, CMC2, CSRP1, CSRP2, CTC1, DBF4, DCK, DCLRE1B, DCTPP1, DEK, DHFR, DIAPH3, DLGAP5, DNAJC9, DNMT1, DNPH1, DTL, DTYMK, DUT, E2F1, E2F8, EBI3, ECT2, ENY2, ERCC6L, ESCO2, EXOSC9, EZH2, FANCI, FBXO5, FEN1, FIGNL1, FOXM1, FZR1, G2E3, GAS2L3, GMNN, GYG1, H1-3, H1-4, H1-5, H2AC20, H2AC8, H2AX, H2AZ1, H2AZ2, H2BC11, H3C3, H4C4, H4C8, HAT1, HAUS1, HAUS3, HAUS4, HDGF, HELLS, HINT1, HIRIP3, HJURP, HMGB1, HMGB2, HMGB3, HMGN2, HMGN5, HMMR, HNRNPLL, HSPA14, HSPA8, IGFBP4, IMPDH2, INCENP, IPO5, IQGAP3, JPT1, KIF11, KIF14, KIF15, KIF18B, KIF20A, KIF20B, KIF22, KIF23, KIF2A, KIF2C, KIF4A, KIFC1, KMT5A, KNL1, KNSTRN, LARP7, LBR, LIG1, LMF2, LMNB1, LSM2, LSM3, MAD2L1, MAGOHB, MAP3K15, MAZ, MCM10, MCM2, MCM3, MCM4, MCM5, MCM6, MCM7, MELK, METRN, MIS18A, MIS18BP1, MKI67, MNS1, MSH6, MTA1, MTHFD2, NAA50, NASP, NCAPD2, NCAPD3, NCAPG, NCAPG2, NCAPH, NCAPH2, NDC1, NDC80, NDE1, NEIL3, NMRAL1, NRM, NRP1, NSD2, NSUN2, NT5DC2, NUCKS1, NUF2, NUP133, NUP37, NUP43, NUSAP1, NXT1, ORC6, OSER1, OXCT1, PAICS, PARP2, PBK, PBX3, PCNA, PDIK1L, PHACTR2, PIH1D1, PIMREG, PLK1, PLK4, POLA1, POLD3, POLE, PPIA, PPM1D, PPP1CC, PRC1, PRDX4, PRIM1, PRR11, PSAT1, PTMA, QSER1, RACGAP1, RAD21, RAD51, RAD51AP1, RAD54L, RAN, RANBP1, RANGAP1, RBL1, RDM1, RFC1, RFC2, RFC3, RFC4, RFC5, RFWD3, RNASEH2A, RNASEH2B, RNF168, RPA1, RPA2, RPS27, RRM1, RRM2, SAE1, SASS6, SGO1, SHCBP1, SIVA1, SKA1, SLBP, SMC1A, SMC2, SMC3, SMC4, SMC5, SMC6, SNRPD1, SPAG5, SPC24, SPC25, SPN, STARD8, STIL, STMN1, STUB1, SUV39H1, SUZ12, SYCE2, TACC3, TAF1, TAGLN2, TBC1D31, TCEAL9, TCF19, TIPIN, TK1, TMEM109, TMPO, TOP2A, TOPBP1, TPM4, TPX2, TRIM28, TRIP13, TTK, TUBA1B, TUBA1C, TUBB, TUBB4B, TUBB6, TUBG1, TYMS, UBE2C, UBE2E3, UBE2S, UBE2T, UGDH, UHRF1, USP1, VIM, VPS41, WDHD1, WDR76, WLS, ZWILCH

Column: EMS197952-supplement-Supplementary_Table_5.xlsx-Cluster9-Unnamed_10
Genes (61): ACTR3, AHNAK, ALDOA, ATP1A1, ATP2B1, ATP5F1A, ATP5F1C, ATP6V0E1, CDK2AP2, CELF2, COTL1, COXFA4, CSNK1A1, CST3, CTSS, CTSZ, CYBB, DAD1, DOCK2, ECM1, EIF3A, FN1, GPX1, HNRNPA2B1, HSP90B1, HSPA5, IRF2, KLF13, LAPTM5, LCP1, LY86, MAN2B1, MDH2, MRFAP1, MSN, MTDH, MYH9, NPC2, OSTF1, PABPC1, PCBP1, PITPNA, PLEK, PLTP, PPP3CA, PTBP3, RAB14, RBM39, RRBP1, SAMHD1, SDC3, SF3B1, SH3BGRL, SSR4, SUMO2, TLN1, TM6SF1, TMBIM6, TXNIP, ZEB2, ZFP36L2

Column: EMS197952-supplement-Supplementary_Table_6.xlsx-Cluster0-Large_Peritoneal_Macrophages_Adgre1_Itgam_Fcer1g_Lyz2
Genes (388): ABCA9, ACACA, ACLY, ADAM15, ADAP1, ADD3, ADGRE1, ADIPOR1, ADSS1, ALDH2, ALOX15, ALOX5, ALOX5AP, ANKRD33B, ANXA1, ANXA3, APLP2, APOBR, APOE, APP, ARG1, ARHGAP12, ARHGAP29, ARHGEF12, ARPC1B, ARRB2, ASAH1, ASPA, ATP1A3, ATP6V0B, ATP6V1E1, BACH1, BAIAP2, BCAM, BCL2, BHLHE40, BLVRB, BRI3, BSG, BST1, C1QA, C1QB, C1QC, C3AR1, C4B, CALD1, CALML4, CALR, CAMK1, CARD19, CCDC12, CCDC50, CCL24, CCND1, CCND2, CCR1, CD14, CD2, CD300A, CD300LB, CD300LD, CD302, CD36, CD5L, CD68, CD74, CD79A, CD79B, CD9, CD93, CEBPA, CEBPB, CEBPG, CFH, CFP, CGNL1, CKB, CLEC4D, CLEC4E, CLEC7A, CMKLR1, COMT, COPE, COPS9, CORO1A, COTL1, CPQ, CREG1, CRLF2, CRTAP, CRYL1, CSF1R, CSF2RA, CST3, CTBP2, CTSA, CTSB, CTSD, CTSL, CTSS, CYB5R3, CYBA, CYBB, CYFIP1, DAB2, DAB2IP, DAPK1, DBI, DDOST, DERL1, DHRS3, DPEP2, DSTN, DUSP1, DUSP3, EBF1, ECHS1, ECM1, EDNRB, EEF1G, EFNB2, EMILIN2, ENGASE, ENO1, ERGIC3, ESD, ETS1, EVI5, EZR, F10, F13A1, F5, FABP4, FABP5, FABP7, FAM20A, FAM20C, FCER1G, FERMT3, FGD4, FGFR1, FKBP2, FLNB, FN1, FNDC3B, FTL, FXYD5, FYB1, GAPDH, GARNL3, GATA6, GBE1, GDA, GGH, GIMAP1, GIMAP4, GIMAP6, GLUL, GNAI3, GNG12, GNGT2, GPX1, GRK5, GSR, GSTO1, GUCA1A, GUSB, HACD4, HDLBP, HEXA, HGSNAT, HIP1, HIPK2, HSP90B1, HSPA5, ICAM2, ID2, IDH1, IER3, IFI27, IFITM2, IFITM3, IGSF6, IRF2, ISCU, ITGA6, ITGAM, ITGB1, ITGB2, ITM2B, ITSN1, JUND, KHK, KLF10, KLF13, KLF9, LAMP1, LAMP2, LAMTOR4, LAPTM4A, LAPTM5, LGALS3, LGALS3BP, LMAN1, LRG1, LRP1, LRPAP1, LTB, LTBP1, LTC4S, LY6D, LY6E, LY6S, MAFB, MAN2A1, MAN2B1, MBNL2, MCEMP1, MEF2A, METRNL, MGST1, MLXIPL, MPEG1, MPP1, MS4A1, MSR1, MSRB1, MYOF, MZB1, NAPSA, NCF1, NCF2, NFAM1, NFIA, NFIC, NINJ1, NOTCH1, NPC2, NUCB1, NUCB2, NUPR1, P4HB, PADI4, PDIA3, PDIA6, PEAK1, PELP1, PF4, PI16, PID1, PILRA, PITPNA, PKM, PLAC8, PLCB1, PLEK, PLIN2, PLTP, PLXDC2, PMP22, POLR2L, POLR3GL, PON2, PPIB, PPT1, PRDX5, PRG4, PROS1, PRTN3, PSMA7, PTGIS, PTGS1, PTMA, PTPN7, PTPRCAP, PTPRE, PYCARD, PYGL, RAB11A, RAB1A, RAB32, RABGAP1L, RAP1B, RBPMS, REEP3, RGS10, RGS18, RGS2, RPL11, RPL13, RPL14, RPL17, RPL18, RPL18A, RPL19, RPL21, RPL22, RPL3, RPL32, RPL34, RPL36, RPL38, RPL39, RPL8, RPL9, RPLP0, RPLP1, RPLP2, RPN1, RPN2, RPS10, RPS11, RPS13, RPS14, RPS15A, RPS16, RPS18, RPS19, RPS21, RPS24, RPS26, RPS27, RPS3, RPS5, RPS7, RPSA, RRBP1, S100A1, S100A4, SAMSN1, SASH1, SCN1B, SDC3, SDF4, SELENOF, SELENOP, SELP, SELPLG, SERF2, SERPINB2, SERPINB8, SH3BGRL, SLC11A1, SLC15A3, SLPI, SMPDL3A, SOD1, SORT1, SPI1, SPPL2A, SQOR, SRGN, SSH2, SSR4, ST3GAL5, SULT1A1, SYNJ1, TALDO1, TCN2, TENT5A, TEP1, TGFB2, TGFBI, THBS1, TIMP2, TLN1, TMCC1, TMCO1, TMED10, TMED3, TMEM141, TMEM176A, TMEM176B, TMEM37, TNFAIP8, TSPAN4, TXN, TYROBP, UAP1, UQCR11, VAV3, VKORC1, VSIR, WNK1, WNT2, XDH, YWHAB, ZEB2

Column: EMS197952-supplement-Supplementary_Table_6.xlsx-Cluster0-Unnamed_9
Genes (332): ABCA9, ABCB5, ACACA, ACLY, ADAM15, ADAP1, ADD3, ADGRE1, ADIPOR1, ADIPOR2, ADSS1, ALDH2, ALOX15, ALOX5, ALOX5AP, ANKRD33B, ANXA1, ANXA3, APLP2, APOBR, APOE, APP, ARG1, ARHGAP12, ARHGAP29, ARHGEF12, ARPC1B, ARRB2, ASAH1, ASPA, ATP1A3, ATP6V0B, ATP6V1E1, BACH1, BAIAP2, BCAM, BHLHE40, BLVRB, BRI3, BSG, BST1, C1QA, C1QB, C1QC, C3AR1, C4B, C5AR1, CALD1, CALML4, CALR, CAMK1, CARD19, CCDC12, CCDC50, CCL24, CCND1, CCR1, CD14, CD300A, CD300LB, CD300LD, CD302, CD36, CD5L, CD68, CD9, CD93, CEBPA, CEBPB, CEBPG, CFH, CFP, CGNL1, CKB, CLEC4D, CLEC4E, CLEC7A, CMKLR1, COMT, COPE, COPS9, COTL1, CPQ, CREG1, CRLF2, CRTAP, CRYL1, CSF1R, CSF2RA, CST3, CTBP2, CTSA, CTSB, CTSD, CTSL, CTSS, CYB5R3, CYBA, CYBB, CYFIP1, DAB2, DAB2IP, DAPK1, DBI, DDOST, DERL1, DHRS3, DPEP2, DSTN, DUSP1, DUSP3, ECHS1, ECM1, EDNRB, EFNB2, EMILIN2, ENGASE, ENO1, ERGIC3, ESD, EVI5, F10, F13A1, F5, FABP4, FABP5, FABP7, FAM20A, FAM20C, FCER1G, FERMT3, FGD4, FGFR1, FKBP2, FLNB, FN1, FNDC3B, FTL, FXYD5, FYB1, GAPDH, GARNL3, GATA6, GBE1, GDA, GGH, GLUL, GNAI3, GNG12, GNGT2, GPX1, GRK5, GRN, GSR, GSTO1, GUCA1A, GUSB, HACD4, HDLBP, HEXA, HGSNAT, HIP1, HIPK2, HSP90B1, HSPA5, ICAM2, ID2, IDH1, IER3, IFI27, IFITM2, IFITM3, IGSF6, IRF2, ISCU, ITGA6, ITGAM, ITGB1, ITGB2, ITM2B, ITSN1, KHK, KITLG, KLF10, KLF13, KLF9, LAMP1, LAMP2, LAMTOR4, LAPTM4A, LAPTM5, LGALS3, LGALS3BP, LMAN1, LRG1, LRP1, LRPAP1, LTBP1, LTC4S, MAFB, MAN2A1, MAN2B1, MBNL2, MCEMP1, MEF2A, METRNL, MGST1, MLXIPL, MPEG1, MPP1, MSR1, MSRB1, MYOF, NCF1, NCF2, NFAM1, NFIA, NFIC, NINJ1, NOTCH1, NPC2, NUCB1, NUCB2, NUPR1, P4HB, PADI4, PDIA3, PDIA6, PEAK1, PELP1, PF4, PI16, PID1, PILRA, PITPNA, PKM, PLCB1, PLEK, PLIN2, PLOD3, PLTP, PLXDC2, PMP22, POLR2L, POLR3GL, PON2, PPIB, PPT1, PRDX5, PRG4, PROS1, PRTN3, PSMA7, PTGIS, PTGS1, PTPN7, PTPRE, PYCARD, PYGL, RAB11A, RAB1A, RAB32, RAP1B, RBPMS, REEP3, RGS10, RGS18, RGS2, RPN1, RPN2, RRBP1, S100A1, S100A4, SAMSN1, SASH1, SCN1B, SDC3, SDF4, SELENOF, SELENOP, SELP, SELPLG, SERF2, SERPINB2, SERPINB8, SH3BGRL, SLC11A1, SLC15A3, SLPI, SMPDL3A, SOD1, SORT1, SPI1, SPPL2A, SQOR, SRGN, SSH2, SSR4, ST3GAL5, SULT1A1, SYNJ1, TALDO1, TCN2, TENT5A, TEP1, TGFB2, TGFBI, THBS1, TIMP2, TLN1, TMCC1, TMCO1, TMED10, TMED3, TMEM141, TMEM176A, TMEM176B, TMEM37, TNFAIP8, TSPAN4, TXN, TYROBP, UAP1, UQCR11, VAV3, VKORC1, VSIR, WNK1, WNT2, XDH, YWHAB, ZEB2

Column: EMS197952-supplement-Supplementary_Table_6.xlsx-Cluster0-Unnamed_10
Genes (32): BCL2, CCND2, CD2, CD74, CD79A, CD79B, CORO1A, EBF1, EEF1G, ETS1, EZR, FAU, GIMAP1, GIMAP4, GIMAP6, JUND, LTB, LY6D, LY6E, LY6S, MAT2B, MCAT, MS4A1, MZB1, NAPSA, PLAC8, POLR3E, PTMA, PTPRCAP, RABGAP1L, TMSB10, VIM

Column: EMS197952-supplement-Supplementary_Table_6.xlsx-Cluster1-Unnamed_9
Genes (246): ABHD17B, ABLIM1, ACP5, AFP, AKNA, ANKRD12, ARHGAP15, ARHGEF18, ARPC5L, BACH2, BANK1, BCL11A, BIRC3, BLK, BLNK, BTG1, BTLA, CACNA1E, CAMK2D, CCND2, CCR7, CD19, CD2, CD22, CD37, CD47, CD52, CD55, CD69, CD74, CD79A, CD79B, CDC42SE2, CLEC2D, CLNK, CNN2, CNP, CORO1A, CREBRF, CRLF3, CXCR5, CYFIP2, CYTIP, DDX5, DGKD, DNAJC7, DNAJC9, EBF1, EEF1G, EIF3F, ETS1, EZR, FAM107B, FARSB, FAU, FCHSD2, FCMR, FCRLA, FGD2, FILIP1L, FMNL1, FOXP1, GGA2, GIMAP1, GIMAP4, GIMAP5, GIMAP6, GIMAP7, GPCPD1, GPR18, GPR183, GRAP, H3-3A, IER5, IFI30, IKZF3, IL2RG, IQSEC1, JAK1, JAK2, JUND, KIF21B, KMT2A, KMT2E, LBH, LIMD2, LIPE, LPGAT1, LSP1, LTB, LY6D, LY6E, LY6S, MALT1, MAP3K1, MAP4K1, MAT2B, MCAT, MCL1, MEF2C, MIF4GD, MS4A1, MYADM, MZB1, NAP1L1, NAPSA, NCF4, NID1, NOL7, NPM1, NSA2, NUCLEOLIN, OSTM1, P2RY10, PAFAH1B3, PARP1, PAX5, PCMTD1, PDGFRL, PECAM1, PFDN5, PGAP1, PGLS, PHGDH, PIK3IP1, PIM1, PKIG, PLAC8, PLP2, PMF1, PML, POLD4, POLR3E, POU2AF1, POU2F2, PPP1R11, PRKCB, PSMB8, PTMA, PTMS, PTP4A3, PTPN22, PTPRC, PTPRCAP, PYHIN1, RABGAP1L, RAC2, RALGPS2, RASGRP1, RBM39, RDH12, REL, RHOH, RIPOR2, RNASE6, RPL10A, RPL11, RPL12, RPL13, RPL14, RPL17, RPL18, RPL18A, RPL19, RPL22, RPL23A, RPL26, RPL27, RPL3, RPL32, RPL34, RPL35, RPL37, RPL37A, RPL38, RPL41, RPL7, RPL8, RPL9, RPLP0, RPLP2, RPS10, RPS11, RPS12, RPS13, RPS14, RPS15A, RPS16, RPS18, RPS19, RPS2, RPS20, RPS21, RPS24, RPS26, RPS27, RPS3, RPS5, RPS7, RPS9, RPSA, S100A6, S1PR4, SCD, SELL, SEPTIN1, SEPTIN6, SERINC3, SERP1, SH3BP5, SHISA5, SLAMF6, SLC38A1, SMAP2, SMIM14, SNN, SNRNP25, SORL1, SP100, SP140, SPIB, STAP1, STK17B, STT3B, SUB1, SWAP70, SYF2, SYK, TBC1D10C, TCF3, TCF4, TCP11L2, TMEM123, TMOD3, TMSB10, TRAF3IP3, TSC22D3, TSPAN32, TUT4, TXNDC16, UCHL3, VARS1, VIM, YIPF1, ZCCHC7, ZMIZ2

Column: EMS197952-supplement-Supplementary_Table_6.xlsx-Cluster1-Unnamed_10
Genes (518): ABCA9, ABCB5, ABHD12, ABI3, ACAA2, ACACA, ACER3, ACLY, ACTB, ADAM15, ADAM8, ADAP1, ADGRE1, ADIPOR2, ADSS1, AGTRAP, AKR1A1, AKT1, ALCAM, ALDH2, ALOX15, ALOX5, ALOX5AP, ANKRD33B, ANXA1, ANXA2, ANXA3, ANXA4, AP1S2, AP2A2, AP3S1, APLP2, APOBR, APOE, APP, ARG1, ARHGAP12, ARPC1A, ARPC1B, ARPC5, ARRB2, ASAH1, ATG7, ATOX1, ATP1A1, ATP1A3, ATP1B3, ATP5IF1, ATP5PF, ATP6V0B, ATP6V0D1, ATP6V1E1, BACH1, BAIAP2, BCAM, BHLHE40, BLVRA, BLVRB, BRI3, BSG, BST1, BST2, C1QA, C1QB, C1QC, C3AR1, C4B, C5AR1, CALD1, CALML4, CALR, CAMK1, CANX, CAPNS1, CARD19, CARHSP1, CCDC12, CCDC50, CCDC88A, CCL24, CCND1, CCR1, CD14, CD300A, CD300LD, CD302, CD33, CD36, CD5L, CD68, CD84, CD9, CD93, CDC42EP3, CDKN1A, CEACAM1, CEBPA, CEBPB, CERS6, CFH, CFP, CGNL1, CHMP3, CKB, CLEC4D, CLEC4E, CLEC7A, CMKLR1, CMTM3, CNIH4, CNPY2, COLGALT1, COMT, COPE, CORO1C, COTL1, COX7C, COXFA4, CPQ, CREG1, CRLF2, CRTAP, CRYL1, CSF1R, CSF2RA, CST3, CTNNA1, CTSA, CTSB, CTSD, CTSL, CTSS, CTSZ, CYB5A, CYB5R1, CYBA, CYBB, CYFIP1, CYTH4, DAB2, DAP, DAPK1, DBI, DDOST, DEGS1, DERL1, DHRS3, DHRS7, DNAJC15, DNAJC3, DOK2, DPEP2, DRAP1, DSTN, DUSP1, DUSP3, DUSP6, EBP, ECHS1, ECM1, EDEM1, EDNRB, EFHD2, EFNB2, EHD1, EIF4EBP1, ELOVL5, EMC7, EMILIN1, EMILIN2, EMP3, ENGASE, ENO1, EPHA2, ERGIC3, EVI5, F10, F13A1, F5, F7, FABP4, FABP5, FABP7, FAM20A, FAM20C, FAM234A, FAM43A, FAM91A1, FCER1G, FCGRT, FERMT3, FES, FGD4, FGFR1, FKBP2, FLNB, FN1, FRMD4B, FRRS1, FTL, FXYD5, FYB1, GAPDH, GARNL3, GATA6, GBE1, GDA, GGH, GLB1, GLTP, GLUD1, GLUL, GNA15, GNAI3, GNAQ, GNB2, GNG12, GNG5, GNGT2, GPX1, GPX4, GRK5, GRN, GSR, GSTO1, GUCA1A, GUSB, GYG1, H2AZ1, HACD4, HAL, HCST, HDLBP, HEXA, HEXB, HGSNAT, HIP1, HIPK2, HMOX1, HP, HPCAL1, HSP90B1, HSPA5, ICAM2, ID2, IDH1, IDH2, IER3, IFI27, IFITM2, IFITM3, IFNAR2, IGSF6, IL6R, IQGAP2, ITGA6, ITGAM, ITGB1, ITGB2, ITM2B, ITM2C, ITPRIPL2, ITSN1, KHK, KITLG, KLF10, KLF13, KLF9, KLHL6, KNOP1, LAMP1, LAMP2, LAMTOR1, LAMTOR4, LAPTM4A, LAPTM5, LBP, LCP2, LDHA, LGALS3, LGALS3BP, LGMN, LIPA, LMAN1, LPL, LRG1, LRP1, LRPAP1, LRRC25, LTBP1, LTC4S, LY96, MAF, MAFB, MAFG, MAGT1, MAN2A1, MAN2B1, MAP1LC3A, MAP7D1, MAPKAPK2, MBNL2, MCEMP1, MCRIP1, MCUB, MEF2A, MERTK, METRNL, MFGE8, MGST1, MLXIPL, MPEG1, MPP1, MRPL33, MSR1, MSRB1, MTUS1, MYDGF, MYL6, MYO1F, MYOF, NAV1, NCF2, NDUFA1, NDUFB8, NDUFB9, NENF, NFAM1, NFIA, NFIC, NFIX, NHERF2, NHSL2, NIN, NINJ1, NOTCH1, NPC2, NRIP1, NRP1, NUCB1, NUCB2, NUPR1, OS9, OSTC, P4HB, PADI4, PARVB, PCBD2, PDIA3, PDIA6, PDLIM2, PEAK1, PELP1, PF4, PGD, PID1, PILRA, PITPNA, PITPNC1, PKM, PLAUR, PLEK, PLIN2, PLOD3, PLTP, PLXDC2, PLXNB2, PMP22, POLR3GL, POMP, PON2, PPIB, PRDX1, PRDX4, PRDX5, PRDX6, PRG4, PROS1, PRTN3, PSAP, PSMA7, PTGIS, PTGS1, PTPN7, PTPRE, PYCARD, PYGL, RAB11A, RAB11FIP5, RAB14, RAB1A, RAB27A, RAB31, RAB32, RAB5C, RAB8B, RAC1, RALB, RAP1B, RARG, RBPJ, RBPMS, REEP3, RGPD5, RGS10, RGS18, RGS2, RHOC, RHOG, RIN2, RNF141, RNPEP, RPN2, RPS27L, RRAS, RRBP1, RSU1, RTN4, S100A1, S100A13, S100A4, SAMSN1, SAP30, SARAF, SCARB2, SCN1B, SCP2, SDC3, SDCBP, SDF2L1, SDF4, SELENOF, SELENOP, SELP, SELPLG, SERPINB2, SERPINB8, SH3BGRL, SHTN1, SIRPA, SLC11A1, SLC31A2, SLC43A2, SLC61A1, SLK, SLPI, SMAGP, SMPDL3A, SNAP23, SNX10, SOD1, SPI1, SQOR, SRGN, SSBP4, SSH2, SSR3, SSR4, ST3GAL4, ST3GAL5, STOM, STXBP2, SULT1A1, SYNJ1, TAGLN2, TALDO1, TBL1X, TBXAS1, TCN2, TENT5A, TEP1, TGFB2, TGFBI, THBS1, TIMD4, TIMP2, TLN1, TM6SF1, TMCC1, TMCO1, TMED10, TMED2, TMED3, TMEM106A, TMEM141, TMEM176A, TMEM176B, TMEM205, TMEM256, TMEM37, TMEM59, TNFAIP8, TNFRSF1A, TNFSF12, TPP1, TREM2, TSPAN14, TSPO, TUBB2A, TXN, TYROBP, UAP1, UGP2, UQCR10, UQCR11, UQCRB, USP3, VAPA, VAV3, VKORC1, VSIR, XBP1, XDH, YBX3, YWHAB, ZEB2, ZFHX3, ZYX

Column: EMS197952-supplement-Supplementary_Table_6.xlsx-Cluster2-Unnamed_9
Genes (507): ABCA1, ABCA9, ABCB5, ABCC5, ACLY, ACP2, ACTR2, ADAM15, ADAM8, ADAP1, ADARB1, ADD3, ADGRE1, ADGRG6, ADIPOR2, AGTRAP, AHNAK, ALCAM, ALOX15, ALOX5, ANKS1A, ANO6, ANXA3, ANXA4, AP2A2, AP3M1, APLP2, APOBR, APP, ARAP1, ARG1, ARHGAP12, ARHGAP31, ARHGAP44, ARHGEF12, ARNT, ARRB2, ASAH1, ASPA, ATP11C, ATP13A3, ATP1A1, ATP1B3, ATP2A2, ATP6AP1, ATP6V0D1, ATP6V1A, ATP6V1B2, ATP7A, ATP8A1, BACH1, BAIAP2, BCAM, BCLAF1, BHLHE40, BNIP2, BST1, C1QA, C1QC, C3AR1, C4B, C5AR1, CALD1, CALML4, CALR, CALU, CAMK1D, CAMKK2, CANX, CBL, CCDC50, CCDC88A, CCND1, CCR1, CD244, CD300LD, CD33, CD36, CD5L, CD68, CD84, CD93, CDC14B, CDC50A, CDK14, CDKN1A, CDKN2A, CEACAM1, CEBPA, CEBPB, CEP250, CEP350, CERK, CERS6, CFH, CFP, CGNL1, CLCN4, CLCN7, CLEC4D, CLTC, CMIP, CMKLR1, COLGALT1, COMT, COPA, CORO1C, COTL1, CP, CPD, CPT1A, CRYL1, CSDE1, CSF1R, CSF3R, CSNK1A1, CTBP2, CTNNA1, CTNND1, CTSA, CTSB, CTSD, CTSL, CUL3, CXCL13, CYBB, CYFIP1, DAB2, DAB2IP, DAPK1, DDI2, DDX17, DDX3X, DDX3Y, DENND4C, DENND5A, DHRS3, DIAPH2, DNAJC3, DOCK5, DOCK7, DPEP2, DPP8, DSE, DUSP1, DUSP3, DUSP6, DYNC1H1, DYNC1LI1, ECM1, EDNRB, EFNB2, EHD1, EIF3A, EIF4G3, EMILIN2, ENGASE, EP300, EPHA2, EPS8, ERBIN, ESPL1, ETV1, EVI5, F10, F5, FAM120A, FAM20C, FAM234A, FAM43A, FAM91A1, FCGRT, FERMT3, FGD4, FGFR1, FGR, FKBP15, FLI1, FLNA, FLNB, FN1, FNDC3B, FRMD4B, FRRS1, FRY, FUS, FYB1, GALNT1, GAPVD1, GATA6, GBE1, GDA, GLB1, GLG1, GLUD1, GLUL, GNAI3, GNAQ, GNPDA1, GPRC5B, GRK5, GRN, GSR, GUSB, GYG1, HACD4, HAL, HDAC9, HDLBP, HEXA, HGSNAT, HIP1, HIPK2, HMOX1, HNRNPH1, HNRNPH2, HNRNPU, HOOK3, HOXC8, HSP90B1, HSPA4L, HSPA5, HYCC1, HYOU1, IDH1, IER3, IL6R, IPMK, IRAK1, IRF2BP2, ITCH, ITGA6, ITGAM, ITGB1, ITGB2, ITM2C, ITPRID2, ITPRIPL2, ITSN1, JMJD1C, KCTD12, KDM5B, KHSRP, KIDINS220, KIF5B, KITLG, KLC1, KLF9, KLHL24, KLHL5, KLHL9, LAIR1, LAMP1, LAMP2, LAPTM4A, LAPTM5, LARP4B, LBP, LEPROT, LGALS3BP, LGMN, LIMS1, LIPA, LPL, LRG1, LRP1, LRP6, LTBP1, LTC4S, MAF, MAFB, MAFG, MAN1A2, MAN1C1, MAN2A1, MAN2B1, MAP3K2, MAPKAPK2, MAPRE2, MARCO, MBNL2, MCEMP1, MCU, MEF2A, MERTK, MFSD1, MFSD6, MIB1, MINDY1, MLXIPL, MOB1A, MPEG1, MPP1, MSR1, MTCL2, MTM1, MTUS1, MYO7A, MYO9B, MYOF, NADK, NAV1, NBEAL1, NCF1, NCF2, NFE2, NFIA, NFIC, NHERF2, NHSL2, NIBAN2, NIN, NIPA2, NKTR, NOTCH1, NOTCH2, NQO2, NR3C1, NRP1, NRROS, NUFIP2, NUS1, OAZ2, OSBPL11, P4HB, PADI4, PANK2, PARD3B, PCGF3, PCYOX1, PDCD6IP, PDIA3, PEAK1, PICALM, PIK3CA, PITPNC1, PLEK, PLEKHO2, PLIN2, PLOD3, PLTP, PLXDC2, PLXNB2, PMP22, PNPLA8, PPP1R15B, PPP1R9B, PPP2R5C, PPP3CA, PRG4, PROS1, PSAP, PTGS1, PTP4A2, PTPN7, PTPRE, PUM2, PYGL, QKI, RAB11A, RAB11FIP5, RAB14, RAB1A, RAB27A, RAB31, RAB6A, RAB8B, RAI14, RAP1B, RAPH1, RASGRP3, RASSF3, RBM47, RBPJ, REEP3, RGL2, RGPD5, RHOC, RHOQ, RIN2, RNASEL, RNF141, RNF169, RPN1, RPN2, RRBP1, SBF2, SCARB2, SDC3, SDCBP, SELENOP, SELP, SELPLG, SEPTIN9, SERINC1, SERPINB2, SERPINB8, SGK3, SGPP1, SH3BGRL, SH3TC1, SIRPA, SKAP2, SLC11A1, SLC16A6, SLC25A36, SLC39A1, SLC39A9, SLC43A2, SLC61A1, SLC6A6, SLC71A2, SLC7A2, SLK, SMAD3, SMG1, SNX10, SNX18, SOAT1, SOD1, SOS2, SPPL2A, SPRED1, SPTBN1, SRGAP2, SSH2, SSR1, SSR3, ST3GAL5, STAT3, STEAP3, STK10, STOM, STRN3, SYNJ1, TAB2, TAOK1, TAOK3, TAPBP, TBL1X, TBXAS1, TCN2, TENT5A, TFE3, TGFB2, TGFBI, THBS1, TIMD4, TIMP2, TLN1, TM6SF1, TM9SF3, TMCC1, TMED7, TMEM106A, TMEM170B, TMEM184B, TMEM87B, TMPPE, TNFRSF1A, TNFRSF1B, TNFRSF21, TNPO1, TNRC18, TOLLIP, TPP1, TRAM1, TRIP12, TRIP4, TRPM2, TRPS1, TSG101, TSPAN14, TUBB6, TULP4, TWF1, UBASH3B, USP3, USP34, USP47, USP8, USP9X, VAPB, VCP, VPS13C, VSIR, VWA5A, WDR1, WDR26, WLS, WNK1, XBP1, YWHAB, YWHAG, ZBTB7A, ZC3H7A, ZDHHC9, ZEB2, ZFC3H1, ZFHX3, ZFP36L2, ZMIZ1, ZMPSTE24, ZMYND8, ZNHIT1, ZSWIM6, ZZEF1

Column: EMS197952-supplement-Supplementary_Table_6.xlsx-Cluster2-Unnamed_10
Genes (34): AFP, ATP5F1E, BTF3, CD2, CD52, CD79A, CD79B, CORO1A, EEF1B2, EIF3F, ENO1, ETS1, FAU, GIMAP6, H3-3A, LIPE, LTB, LY6D, MAT2B, MS4A1, NACA, NAPSA, PFDN5, PLAC8, POLR3E, PPIA, PSMB8, PTMA, PTPRCAP, RACK1, TMSB10, TMSB4X, TPT1, VIM

Column: EMS197952-supplement-Supplementary_Table_6.xlsx-Cluster3-Unnamed_9
Genes (156): ABCB5, ABI3, ADGRE1, AKR1A1, ALDH2, ALOX15, ALOX5AP, ANXA1, ANXA3, APOE, ARG1, ARPC1B, ATP5IF1, BIN1, BLVRB, BSG, C1QA, C1QB, C1QC, C4B, CALML4, CAMK1, CARD19, CCDC12, CCL24, CCND1, CD14, CD5L, CD68, CD81, CD9, CEBPB, CFP, CKB, CLEC4D, CNPY2, COMT, COTL1, COXFA4, CREG1, CRLF2, CSF2RA, CST3, CTSD, CTSL, CTSS, CYBA, DBI, DERL1, DHRS3, DHRS7, DNAJB11, DPEP2, DRAP1, DUSP23, ECM1, EHD1, ENGASE, ERGIC3, EVI5, F10, F7, FABP4, FABP5, FABP7, FCER1G, FCGR1A, FKBP2, FTL, FXYD5, GALK1, GAPDH, GARNL3, GATA6, GGH, GNG5, GNGT2, GPX4, GSR, HACD4, HEXA, HGSNAT, ICAM2, IFITM2, IFITM3, ITGB2, ITM2B, KHK, LAMP1, LAMP2, LAMTOR4, LAMTOR5, LRG1, LRPAP1, LRRC25, LTBP1, LTC4S, MAN2B1, MCEMP1, MGST1, MRPL33, MSRB1, NDUFA1, NDUFB8, NDUFB9, NINJ1, NPC2, NUPR1, OSTF1, PADI4, PF4, PFDN1, PFKL, PI16, PLA2G7, PLAUR, PLIN2, PLOD3, PLXDC2, POLR3GL, PPIB, PRDX1, PRDX4, PRDX5, PRG4, PRTN3, PTGIS, PYCARD, PYGL, RAB32, RGS10, RHOC, RPL10, S100A1, SCARB2, SCN1B, SERPINB2, SLPI, SMPDL3A, SRGN, SSR4, TALDO1, TCN2, THBS1, TIMP2, TMBIM4, TMED3, TMEM205, TMEM59, TNFAIP8, TNFSF12, TSPO, TXN, TYROBP, UAP1, UQCRB

Column: EMS197952-supplement-Supplementary_Table_6.xlsx-Cluster3-Unnamed_10
Genes (18): CD2, CD74, CD79A, CD79B, CORO1A, DDX5, EBF1, ETS1, FOXP1, GIMAP6, LTB, LY6D, LY6E, NUCLEOLIN, PTMA, PTPRC, PTPRCAP, TMSB10

Column: EMS197952-supplement-Supplementary_Table_6.xlsx-Cluster4-Proliferating_Cells_-_Likely_Myeloid
Genes (134): ALYREF, ANP32B, ANP32E, ASF1B, ATAD2, AURKB, BIRC5, BRIP1, CBX5, CCDC34, CCNA2, CCNB2, CDC45, CDCA3, CDCA8, CDK1, CDK4, CDKN3, CENPA, CENPF, CENPH, CENPK, CENPM, CENPQ, CENPW, CISD1, CIT, CKAP2L, CKS1B, CKS2, CLSPN, CMC2, CTDSPL, DCTPP1, DEK, DHFR, DNMT1, DTYMK, DUT, E2F1, ESCO2, EZH2, FBXO5, FEN1, GINS2, GINS4, GLRX, H1-5, H2AX, H2AZ2, HAT1, HAUS4, HAUS8, HELLS, HIRIP3, HJURP, HMGN2, HMGN5, INCENP, KIF11, KIF20B, KIF22, KLF2, KNL1, KNSTRN, LIG1, LMNB1, LSM2, LSM5, MCM2, MCM3, MCM4, MCM5, MCM6, MCM7, MDC1, MIS18BP1, MKI67, MRPL13, NASP, NCAPG, NCAPG2, NSD2, NUP43, NUSAP1, ORC6, OSER1, PA2G4, PBK, PCNA, POLA1, PPAT, PRC1, PRIM1, PSAT1, RABAC1, RACGAP1, RAD51, RAD51AP1, RAN, RBBP7, RFC2, RFC3, RFC4, RNF168, RPA1, RPA2, RRM1, RRM2, SGO1, SIVA1, SLBP, SMC2, SMC4, SMPDL3B, SNRPD1, SPC24, SPC25, STMN1, SYCE2, TCF19, TIPIN, TK1, TMPO, TOP2A, TOPBP1, TPX2, TUBB, TYMS, UBE2C, UBE2S, UHRF1, USP1, WDR76
